Paper: PMC6051202
Gene lists read by software from the paper's tables and supplementary files (Rummagene). Names were converted to human gene symbols, whatever the organism studied; row order is not kept.

Column: CAM4-7-3411-s003.xlsx-Supplementary_Table_1-Supplementary_Table_1_Genes_down-regulated_by_miR-1271
Caption: Click here for additional data file
Genes (72): ABCD1, AHNAK, ALDH6A1, ANKIB1, ANKRD27, ATOSB, BTBD3, C11orf24, C1orf174, CAMK2N1, CASP9, CERS2, COTL1, COX7A2L, CTDSP1, CTDSP2, CYB561A3, DDAH1, DEPDC1, DGCR2, DRG1, EIF4EBP2, EPS8, ERLIN1, FAM222B, FLOT1, FOXM1, FOXQ1, GNAQ, HMGA1, INPP5A, KCTD2, MAP2K1, MAP2K3, MORF4L1, MORF4L2, MTRR, MYO1C, NDST1, NOB1, NUP160, PAK1, PCLAF, PLPBP, RAB35, RAP2B, RDH11, RMND5A, RNPS1, RPIA, SERINC5, SGMS2, SH3BP5, SH3D19, SH3KBP1, SKP2, SLAIN2, SLC39A1, SNX17, STX10, TBL1X, TEAD4, TMEM109, TNIP1, TPD52, TRIB3, TTYH3, UCK2, UMAD1, VAT1, ZDHHC18, ZNF395
